Paper: PMC12402449
Source: Rummagene, which extracts columns of genes from supplementary tables. Genes are given as human symbols even where the study used another organism, and not in the table's order.

Column: 41598_2025_Article_16499.nxml-Table_3-Function
Genes (10): ATP5PF, F10, F11, F12, F2, F3, F5, F7, F8, F9
